Paper: PMC10997032
Gene lists read by software from the paper's tables and supplementary files (Rummagene). Names were converted to human gene symbols, whatever the organism studied; row order is not kept.

Column: med-2024-0944-sm.pdf-0-Platelet_counting
Genes (13): IDH1, NPM1, SMC1A, FLT3, CEBPA, U2AF1, TET2, RUNX1, SMC3, DNMT3A, TP53, IDH2, NRAS

Column: med-2024-0944-sm.pdf-1-Characteristics
Genes (13): CEBPA, JAK2, WT1, FLT3, PTPN11, SEC61A1, JAK3, EZH2, U2AF1, TET2, RAD21, TP53, SETBP1
